Paper: PMC5601734
Gene lists read by software from the paper's tables and supplementary files (Rummagene). Names were converted to human gene symbols, whatever the organism studied; row order is not kept.

Column: oncotarget-08-59312-s003.xlsx-Suppl_Table_2_-_qPCR_assays-Unnamed_1; oncotarget-08-59312-s003.xlsx-Suppl_Table_2_-_qPCR_assays-Unnamed_4
Genes (70): TPBG, ADAM12, SERPINB2, RPL4, PRAME, FN1, RGS5, CALD1, TANC2, KRT23, ATP6V0A1, SPOCK1, PDHX, DEFB103A, INHBB, SELE, SYNPO2, CDK9, SPRR2G, LRCOL1, NDRG1, POU2AF1, CCDC88B, CXCL8, CBFA2T3, P4HA1, SLC5A12, SPANXA1, COL5A1, KLRC1, TSPAN11, TPM1, CCND1, SELP, COL4A5, MPZL2, RPLP0, PTPRB, RESF1, PGM5, EXPH5, ARG1, TCL1A, TNXB, CDKN2A, CTTN, VEGFA, CXCL13, COL6A1, AMPD1, LUM, MYBPH, C9orf50, AREG, EIF5, SPINK4, IRX5, COL11A1, KMT2A, SCG5, GAPDH, ADCY4, MAGEA12, CLEC3B, TNNC1, GUSB, TIMM8B, SERPINH1, MYH10, PIERCE1

Column: oncotarget-08-59312-s005.xlsx-Suppl_Table_6_-_FDRs_PCR_data-Supplementary_Table_4_Coefficient_estimates_and_false_discovery_rates_of_qPCR_results_of_the_gene_signatures
Genes (59): CXCL8, MYBPH, INHBB, SYNPO2, COL5A1, CLEC3B, SELE, PTPRB, EXPH5, VEGFA, TANC2, MPZL2, CCDC88B, EIF5, TSPAN11, P4HA1, SLC5A12, CTTN, CBFA2T3, LRCOL1, CDKN2A, LUM, PGM5, KMT2A, TIMM8B, KLRC1, AREG, PRAME, ARG1, RGS5, TNNC1, COL4A5, TPM1, CALD1, SPOCK1, AMPD1, CXCL13, NDRG1, SPRR2G, CCND1, IRX5, ADCY4, SELP, ADAM12, SCG5, SERPINH1, KRT23, COL6A1, ATP6V0A1, RESF1, PDHX, POU2AF1, SERPINB2, TCL1A, COL11A1, TNXB, PIERCE1, FN1, SPANXA2

Column: oncotarget-08-59312-s004.docx-0-Gen
Genes (52): TIMM8B, TNXB, SPANXA2, PTPRB, CALD1, SYNPO2, COL4A5, TPM1, CCND1, TANC2, PDHX, KRT23, SELP, ADCY4, SCG5, EXPH5, KMT2A, TSPAN11, SERPINB2, SPOCK1, INHBB, NDRG1, TNNC1, MPZL2, P4HA1, AMPD1, SPRR2G, LUM, MYBPH, CXCL8, COL6A1, PIERCE1, CTTN, SELE, CLEC3B, AREG, COL5A1, CXCL13, LRCOL1, COL11A1, RGS5, PGM5, SLC5A12, PRAME, FN1, VEGFA, ADAM12, GEN1, RESF1, CCDC88B, KLRC1, IRX5

Column: oncotarget-08-59312-s002.xlsx-Suppl_table_4_-_FDRs_array_data-Supplementary_Table_1_Genes_with_false_discovery_rate_0_1_on_microarray_data
Genes (160): TCL1A, TANC2, CCL21, CPNE5, CCDC88B, GIMAP8, GREB1L, PARP11, PAEP, PCDHA1, DMXL1, CD19, CDK9, LAX1, FBXO36, SPINK4, TESMIN, CAMK2N1, EXOC6, MMRN2, SDF2L1, EPHX4, SPIB, KCNA5, CD79B, RESF1, DNAH14, NECTIN3, TMEM87A, IFT57, RASGRP2, MMRN1, TNFRSF19, RIPOR2, HOXB9, DDIT4, TNFRSF10B, LRAT, WDR31, PRKCB, P2RY14, IL3RA, SESTD1, VEGFA, CXCR5, KLRF1, TMEFF1, TPBG, RASA4, PECAM1, GRK5, TMEM31, TRIM69, SELP, CCR7, FAM162B, RGS5, ECSCR, GIMAP6, NAPSA, POLR2A, MS4A1, GFRA2, RNF32, RAI1, ADCY4, PACSIN1, DCX, KCNA3, C9orf50, ACKR1, ICE2, LY9, DVL3, CBFA2T3, GTSF1L, EFCC1, ESM1, C2CD2L, HSH2D, STC2, COL4A5, STEAP3, ZBP1, RAMP3, PCDHA5, IL27RA, CNR2, HLTF, ZNF366, BANK1, CFAP263, TDRKH, BLNK, GJA4, CCDC93, LRRTM4, SELE, AFF1, IL18, CCND1, FCRL3, NRIP3, EIF5, OPRK1, CEP57L1, PLCG2, ZFAT, TSPAN19, ZNF540, MLKL, CTTN, BTN3A2, ZBTB34, RESP18, TBCC, PPP1R16B, CCL15, CCDC69, SP100, USHBP1, PRSS12, GCSAM, NCR3, PGM5, PIERCE1, ARHGEF15, FLT3, SPARCL1, ICAM3, NIBAN3, PTPN14, ABL2, ATP2A3, DCAF7, AVPR2, INSIG2, IRF4, PUS3, CFP, NCF1, PRAME, GPRC5C, SOX9, CCR6, CLEC10A, SYNPO2, FBXO9, ERGIC1, CLEC3B, GLCE, GARNL3, EFNA1, ZC3H12D, CCM2L, PPP1R3B, CPEB3, SPATA17, CXCL13, ZNF573

Column: oncotarget-08-59312-s002.xlsx-Suppl_table_4_-_FDRs_array_data-Unnamed_5
Genes (156): CCND1, ALOX12B, P3H3, FAP, DENND2D, MICAL2, LARP6, SRPX2, TRIM29, MPZL2, LAMB3, RAB25, PRKAB2, SPINK5, IVL, PSMD2, DUOX1, FSTL1, PTK6, EPOR, AEBP1, TIMM8B, RPL37A, SEMA3C, PPP2R2A, RBP7, KDM2B, FBXO32, PLEC, OPN3, TGM3, ARL14, CNFN, KIFAP3, NHERF1, PCNT, COL4A1, UBTD1, COL11A1, COL1A2, POSTN, SNRNP70, SEC11A, EMP1, RAB11FIP1, GPSM3, SCG5, TGFBI, COL5A2, S100A9, MMP1, TMEM245, PDGFC, HPS3, P4HA2, DBI, CREB3, MAN1B1, PPL, RGS5, KLK7, FOXO4, PAM, CLEC11A, NID2, COL5A1, KRT2, SPARC, GDPD3, SLC22A16, WAC, SPINK7, CSTB, AGPAT2, DKK3, SMS, SLC7A1, TPM1, KDELR2, STXBP1, FN1, ENY2, SPOCK1, EPPK1, MYO10, COL6A3, CXCL8, P4HA1, PI3, LGALSL, BASP1, SERPINH1, IMPDH2, PPP2CB, RHO, DSG3, RAB10, SDC2, COL5A3, ADAMTS2, FTH1, PPP6R1, UTP15, TIMP2, ADIRF, CRCT1, TAGLN, SERPINB2, RAB3D, SEMA4D, ADAM12, DEFB103A, FGFBP1, PLA2G4B, TPM2, IGF1R, DMKN, AKR1B10, STEEP1, PDZK1IP1, CLDN7, EIF4A2, C1QTNF6, GPX7, SLPI, HTRA1, PLCXD1, PDE4DIP, PCOLCE, LLGL2, TRIO, NDUFV3, LGALS1, SPRR3, FYRD1, COL7A1, PRSS23, KMT2A, YWHAH, TMEM40, COL3A1, S100A8, THBS2, TGM1, KLK12, POF1B, COL6A1, INVS, CDH2, GALNT2, SULT2B1, AP2M1, SLC2A4RG, SERPINB13, CALD1, FADS3
